Paper: PMC4053766
Source: Rummagene, which extracts columns of genes from supplementary tables. Genes are given as human symbols even where the study used another organism, and not in the table's order.

Column: gb-2013-14-5-r45-S3.PDF-0-Host_gene
Caption: potentially novel snoRNA genes. To identify H/ACA box genes we employed the SnoReport program [**3**]  Additional file 3List of novel H/ACA snoRNAs or homologs of known snoRNAs (indicated in the 'BLAST hits' column) that were obtained in this study  Click here for file
Genes (16): AIMP2 CASP3 CCNB1IP1 CCT6A DDX55 FOCAD LARGE1 LRCH2 NUDT13 PARP16 RALGAPA1 RANBP1 RPL23 TRO UBAP2L UCHL5

Column: gb-2013-14-5-r45-S2.PDF-1-SDHC
Caption: and D boxes. We combined these computational screens with isolation and sequencing of the **2**  Additional file 2List of novel C/D box, C/D box-like snoRNAs and mini-snoRNAs obtained in this study  Click here for file
Genes (28): CCAR1 CD2AP DHX38 DNAAF9 DOLPP1 EDA EXOC2 EXT1 FANCI FZD6 GRIP2 HAUS5 KIF1A KSR1 MANEAL MIA3 MRPL32 MXD4 NCOR2 PFKP RB1 SAFB2 SRPK1 TBC1D8 TDRD3 TMEM53 UBE2S WDR43

Column: gb-2013-14-5-r45-S2.PDF-2-ACAP3
Genes (19): ADAMTS17 ATP9B COX7C CREB5 DESI1 DNAJB12 GNL3 HSPA9 LARP4 MLLT3 NOP58 NSMAF NUBP1 RANBP10 SIPA1L3 SUPT5H TARDBP TRIM16 ULK1
